Paper: PMC6364390
Source: Rummagene, which extracts columns of genes from supplementary tables. Genes are given as human symbols even where the study used another organism, and not in the table's order.

Column: 12014_2019_9226_MOESM2_ESM.xlsx-B_VS_A-Gene_Name
Caption: A total of 4**2**  Additional file 2. Differentially expressed proteins
Genes (539): TIMP3, PGD, ACAD8, JPT1, ASPN, RCN3, CD151, RPS27L, DIDO1, PLD2, KDELR1, THY1, APOA1, EIF4A2, AKR1A1, SRM, ESD, RPL22, CA4, PHPT1, JAKMIP2, COPZ1, VTN, TMEM119, SAA2-SAA4, TBCA, RPS28, RPL37A, RPS15, CAT, NME1-NME2, CORO1A, AKR1C2, COL6A3, BASP1, EPPK1, ANXA8L1, CD163, LAMC2, UBE2L6, COTL1, FKBP1A, RBBP9, TBC1D2, SIAE, HSPA12B, ARHGDIB, UBA1, GPI, VCAN, COL1A1, BET1, PDXDC1, FTL, PPIB, PALLD, DUSP23, GNAQ, HLA-DRB1, AKR1C3, RANGAP1, MYLK, CCDC6, ARCN1, PGK1, ARHGAP1, MCEE, ALDH3A1, LDHA, BPNT1, GCHFR, SETD3, CARMIL1, JCHAIN, S100A4, NHERF2, TNC, AGRN, BCAM, RAB13, COL15A1, MIF, SPRYD4, SYNC, PRRC1, CA3, DUSP3, RPL17-C18orf32, SPTBN1, JCAD, OSGEPL1, KRT17, SEC11C, HEBP2, RPS14, PKM, KRT12, ITGA2B, MAL2, CTSB, TMED2, APOH, CYSTM1, HYOU1, LAMC1, PDLIM1, CLEC14A, GGCT, ARL3, DSTN, OLFML1, HP, KRT8, CYCS, WDR48, PARK7, KRT76, DDX39B, HLA-F, POTEF, RRBP1, SNF8, APOL1, NDUFC2-KCTD14, EMP2, CLDN5, CPPED1, MMRN2, FHL2, PTGFRN, SPTBN5, PIGR, IKBIP, GIMAP1, DMBT1, RPL13, APOC3, ANXA3, TEP1, CKB, CAPS, HPCAL1, FAH, MRPL9, CBR1, CAV2, GZMK, UBC, AIFM2, CD209, BROX, LIMD1, LPP, PROS1, TGM4, SERPINB5, SYNM, APRT, ACBD3, PPP3CC, C4BPA, STS, CLDN3, PLIN4, LPGAT1, HNRNPF, DNAJC3, GLRX, PPP1R7, STAG1, HLA-DRB3, HOOK1, LAMB2, STEAP4, TRAPPC10, TXNDC5, ACO1, FGA, AMBP, HSPA5, UBE2K, CALD1, ALB, EEF1A1, RBP1, S100A10, RALA, HNRNPA1, APCS, EEF1G, PGAM1, LRRC59, CD9, EPCAM, MECP2, MTSS1, BTNL9, PLS1, PDIA3, PGM2, FAU, AHNAK, LIN7B, LSM7, PRDX5, JAM2, COL6A5, AKAP7, LAMB3, CHCHD2, CRABP2, CD82, RPL36, ACP5, PFKP, AOC3, P3H1, POMT1, LYZ, CLIC5, AIF1, H1-4, NAMPT, LMOD1, EEF1D, EEF1B2, SPATA20, ASS1, GSTA1, SRPRA, CNOT3, AARS1, APOA2, COPG1, RPL29, SELENOM, RPL35, APOA4, LIPJ, THOC3, ASCC3, TPM2, PLG, ERGIC3, INA, LDHB, PRTN3, THYN1, THBD, MZB1, PRF1, LAMA3, H3-3A, HDHD2, NARS1, RPL23A, ESAM, FGG, AQP4, ITGA2, CLU, ACP2, GAPDH, RPS18, GM2A, PLIN3, MYH14, LSM2, COLEC12, FGF2, RPL8, CAB39L, SLC44A2, KIRREL1, MANF, ERH, ENO1, ITGA1, SPCS2, TPM4, C2orf78, COPE, AGR2, TAGLN, CMPK1, FOLR1, UFM1, NELFCD, ACTG1, TPMT, ALDH18A1, FILIP1L, KRT19, SMS, GRN, THOP1, CD36, JAM3, RDX, ITGA7, LGALS7, RPL26, ANKRD30A, PFDN4, HSP90AA1, SUMO1, C11orf68, JMJD4, MYH10, STT3A, TARS1, CLC, CARHSP1, TXNDC17, TPSB2, VARS1, CNDP2, GNA11, UBE2L3, NAGK, FUNDC2, VSIG4, NANS, NNMT, COL6A1, MOB1B, PYGL, SLC25A46, SUSD2, RPS20, PPBP, ATIC, S100A2, MOCS2, KRT5, HSPH1, GPM6A, DPP3, DOCK4, APOB, EEF2, TACSTD2, PODXL, SPTAN1, SORBS1, ZNF207, ITGB1, PFN2, PCNA, GLRX5, CAV1, ARF4, CFHR1, CD59, SAMHD1, SET, NDUFA7, TXNDC12, PLEC, TWF1, FKBP5, SDHC, ALDH1B1, SEC61B, PSIP1, NME1, UBA6, ACE, PFN1, RPL36A, COL12A1, CNN1, MAPRE2, GDF10, SFTPC, SCN7A, PFDN6, TSPAN8, PDIA6, LCP2, PRX, PDLIM3, PTGES3, RPL7, FMO3, YWHAQ, EVPL, ITIH4, ITLN1, CTSA, SARS2, HLA-A, HLA-DPB1, AHCY, AZU1, MT-CO2, RPS25, IDH2, PDLIM7, MB, PPOX, H3-7, MYO1C, HLA-B, CA1, ANKS1A, RPS27, SEPTIN8, SLMAP, PPP1R14A, LAMA5, HSP90AB1, TPPP3, GRSF1, MT1G, ANP32B, PGM5, MDH1, PLTP, UBE2N, SSR1, SCEL, NASP, RWDD4, PACS1, PPP1CB, UBE2I, TPI1, YWHAZ, HAAO, PPA1, AP1B1, PITRM1, COL4A1, MYCT1, TPT1, APOM, EHD3, RAP2A, MICAL3, P4HB, NXN, RPL24, PEDS1-UBE2V1, TBC1D13, EMC8, TSPAN15, FBP2, HSP90B1, TF, SCGB1A1, NID1, ISG15, IGL, SFN, CD47, SERPIND1, GMPPB, HSBP1, PSEN2, CTSL, CIRBP, RPS16, CD46, NEFM, CALU, APEX1, TPM1, UBQLN4, C1QA, OLFML3, FKBP9, ALYREF, KRT15, RPLP1, ZFR, MYH11, ECM1, EHD2, CAVIN1, HSD17B8, FABP3, COL6A6, PDLIM5, CALCRL, CFL1, HNMT, SRPRB, MYDGF, NPC2, MAP1B, GPX4, IAH1, DPP7, GPM6B, MME, TSPAN1, WASHC2C, HEXB, CD34, FLCN, COL14A1, BST2, API5, LOC102723971, ALDH1A2, SERPINB3, SYNPO2, RPS21, SERPINH1, TKT, FGB, CAMP, HLA-DRA, CD55, RPL28, OLA1, FLNC, FETUB, UCHL1, RBP4, PDIA4, MUC5AC, MYO10, PTBP3, PRDX4, CRP, ACTN1, RAD50, GMPPA, GFPT1, EIF5B, FTH1, STBD1, NGLY1, CLIC6, COL6A2, CNBP, TBCEL

Column: 12014_2019_9226_MOESM3_ESM.xls-Sheet1-Gene_Name_Excel1; 12014_2019_9226_MOESM4_ESM.xls-Sheet1-Gene_Symbol
Caption: were identified as matrisome proteins in normal and IPF lungs (as defined by [29, **3**)  Additional file 3. Identified matrisomal proteins in lung tissue from IPF
Genes (1025): GDF7, CLEC11A, FGFBP2, CELA1, TNF, SERPINA7, CLEC14A, PODNL1, CSPG5, REG4, ANGPT1, MDK, MMP24, SERPINB3, RELN, CRELD1, S100P, GPC5, BMPER, FGF2, PLOD3, VEGFB, PAPPA2, CLEC4D, SFRP5, LAMB2, P4HA1, ADAM20, NID2, SERPINB5, ADAMDEC1, BMP8B, DMP1, IL20, C1QTNF4, ELFN1, SDC3, ZP2, CILP2, CHAD, PF4V1, CST2, CLEC4A, SMOC1, SRGN, ANXA9, MUC4, ASPN, C17orf58, TNR, COL5A2, SPOCK1, C1QL4, TNFSF15, S100A7, CELA2A, COL4A3, BMP5, TCHHL1, MEP1B, SHH, PTN, NRG4, FSTL3, KY, CLEC4G, KNG1, CXCL14, SPOCK2, SEMA4D, PLXDC1, ANXA2, SEMA7A, SERPIND1, MUCL1, TGFB1, PDGFC, C1QTNF6, SEMA3B, SFTPC, CSPG4, TNFSF18, PLXNA3, VWDE, IL36B, FN1, ADAM22, POSTN, COL2A1, CTSB, A2ML1, ADAMTS19, FRZB, OMD, CTSH, TIMP2, MMP8, TECTB, TGFB3, GPC4, S100G, GDF3, EGFL7, CCL1, ANXA8L1, HCFC1, COL18A1, SERPINB1, S100A4, CCL8, S100A16, PZP, FBN1, VIT, TLL1, SERPINB4, CBLN3, EPGN, SERPINA3, IL22, IL6, P4HTM, COL7A1, PCOLCE2, NODAL, ANXA1, TSPEAR, BRINP2, CXCL6, ELANE, SLIT3, ANXA11, EGLN1, CLEC9A, FGF16, F2, MATN2, VWC2, VWA1, TNFSF8, FGF22, CSTA, COL4A2, CRISPLD1, IL1B, LEFTY1, WNT7A, MUC1, CXCL3, ADAMTS13, PXDNL, SERPINA6, ADAM10, IL5, MATN3, CTSG, PXDN, IL34, IGFALS, GLDN, BDNF, PLXDC2, TGM7, MMP21, ST14, VWC2L, F12, COL10A1, SERPINF2, ANXA3, COL11A2, CST9, GDF2, NTF3, NID1, IGFBP7, LTB, IFNA10, EGLN2, PRSS12, FGF19, PLXNA2, CTF1, LAMA3, FGF1, CSF3, ADAM29, MEGF8, INS-IGF2, CLEC17A, MMP7, COL24A1, EBI3, IL26, FGL2, WNT11, IGFBP6, IGFBP4, CSH2, LGALS12, GDF5, ADAMTS4, SERPINI1, CCL4L1, FGF4, LAMB1, SEMA3D, SEMA4A, FGF8, SVEP1, HYAL1, CST9L, HMCN1, C1QL1, GDF6, PLXNA1, TGFA, GPC2, TNFSF12-TNFSF13, MMP19, PLXNB1, MUC17, FBLN1, BMP10, TSKU, IGFBP5, CTSF, CSH1, LAMC1, CLEC18A, IGFBP3, ZP4, FMOD, CCL28, ANXA4, NDNF, NGLY1, ADAMTS9, PLXNB2, SERPINB10, WNT5A, ZPLD1, MUC21, COL3A1, TECTA, EFEMP1, WNT3, PPBP, S100A6, ADAMTS6, ADAMTS17, CHRD, PAMR1, AMBP, COL6A3, SULF2, IL1A, FGF18, COCH, IL4, COL9A2, BGN, WNT3A, ECM1, ADAMTSL1, ADAM30, COL1A2, TGM1, CCL25, SERPINA9, MEGF9, HBEGF, NTNG2, S100A9, FGL1, AMH, SEMA3A, SLIT2, TMPRSS15, IGSF10, MMP20, IL38, ADAMTS5, CCN6, HRG, THBS4, C1QTNF3, NYX, INSL3, FGF5, ARTN, TIMP4, RPTN, TNFSF12, FSTL1, TNFSF9, PIK3IP1, CCN2, FREM2, SCUBE2, SFTPB, IL9, CXCL5, MMP16, FAM20A, SFRP1, WNT6, COL22A1, EMILIN2, REG1A, COL15A1, IL11, MUC6, ADAM33, MMP17, SERPINB9, DSPP, INS, CCL14, PRSS2, IL36A, HGFAC, FBLN7, PCOLCE, MUC16, SERPINC1, CCL16, THSD4, MMP3, HHIP, ANGPTL6, ITLN1, NTN1, HABP2, SEMA3G, C1QTNF1, VWA5B2, VWA5A, KAZALD1, SERPINB11, SERPINH1, IFNA4, C1QTNF2, LGI1, COL5A3, COL28A1, MATN4, MSTN, CLEC2B, FNDC7, CRLF1, TNC, BMP2, TGM3, GRIFIN, LGALSL, GH1, CLEC10A, SCUBE1, FGFBP1, CST11, ISM2, CLEC3A, OSM, SEMA3E, SRPX, IGFBP1, IFNA13, MMP27, HMSD, OTOL1, ADAMTS20, IL17F, LAMA1, FLG2, VEGFC, S100A2, SERPINB7, WNT2B, C1QA, EGFL8, GDF10, ECM2, FAM20C, OGN, CST1, ADAMTSL2, COL26A1, CRIM1, ADAM21, SEMA3C, CLEC1A, CNTF, CST6, SERPINE1, CHADL, MBL2, F10, F13A1, EREG, SFTA2, COL4A1, MUC15, SFRP4, LGALS9C, PF4, ANGPTL2, MUC8, CCL20, LAMC2, MFAP1, IMPG1, COLQ, CXCL9, MASP1, SDC1, LUM, HTRA3, SPP1, CTSV, INTS6L, AMELX, SLIT1, CSTL1, MUC2, ADAM23, PRSS1, COL21A1, C1QL3, ADAM12, WIF1, NRTN, IL2, EMILIN1, ITIH1, CLEC7A, ANGPTL4, VWF, SDC2, MMP26, FBLN5, LTBP1, ADAM17, P4HA3, BMP4, S100A10, GREM1, SEMA5B, LOXL2, CLEC18B, FLT3LG, SERPINI2, MEGF11, HMCN2, FGF3, GDNF, THBS2, IL18, BTC, MMRN2, AMELY, MMRN1, PRL, MUC13, ADIPOQ, P3H1, IL25, ABI3BP, SPARC, IL24, TGFBI, SERPINA4, INSL6, PLOD1, COL16A1, S100A13, GDF11, GDF9, SERPINB6, SERPINB2, FGA, SFTPA1, CHRDL2, IFNE, REG3A, MUC12, CCBE1, CLEC4E, COMP, IFNA14, SEMA6A, CRISPLD2, P3H2, MMP1, SFTPA2, SERPINB12, VWA2, SEMA5A, COLEC12, MUC3A, LMAN1L, TNFSF10, EPYC, ADAMTSL3, CTHRC1, MGP, COL4A6, RSPO4, MUC19, MMP10, FGF10, ITIH6, FGF12, ADAM32, ADAMTS14, CRELD2, IFNA21, FLG, IL15, CXCL13, TNFSF4, VWCE, CBLN4, MMP12, LAMC3, CSF1, NCAN, WNT2, CHRDL1, NTN5, SERPINA10, AREG, FRAS1, FGF13, TNFSF13B, LOXL3, CLEC4F, SEMA4B, CILP, FCN3, PSPN, ANXA13, OGFOD2, CST8, TNFSF14, GPC1, LAMB3, FGB, MEP1A, AGRN, HAPLN3, CXCL11, COL4A4, IL17C, LPA, LEFTY2, SFRP2, POMZP3, PLAU, ADAM2, WNT16, PLXNB3, TGM6, MMP2, CFC1, CTSZ, IL36G, LEP, WNT7B, VWA3B, MMP14, SEMA6B, COL6A1, PDGFB, LAMB4, XCL1, LGALS1, ACAN, SERPINB13, RSPO1, ADAMTS16, COLEC10, MMP15, MASP2, CTSE, FGF17, CLEC4C, WNT10A, DCN, CLEC2L, CCL13, PLXNC1, C1QB, CCN4, ESM1, ADAMTS18, ANXA7, C1QTNF9B, CSTB, ASTL, MUC5B, CBLN2, CST3, COL1A1, EPO, THPO, HAPLN4, WNT10B, MXRA5, CLEC6A, VEGFD, P3H3, INSL5, VEGFA, C1QTNF7, SPON1, CCL19, ANGPTL7, FGF11, RSPO2, IFNB1, C1QTNF9, FGF6, AMBN, TNFAIP6, FNDC8, WNT9B, CLEC2A, WNT8B, PDGFD, SERPINB8, CRIPTO, CSHL1, IMPG2, CCL26, OIT3, EMILIN3, SERPINA11, ADAMTS15, F13B, ZFP91, ADAMTS8, PLXND1, HAPLN1, IFNA6, ANGPTL1, CCN5, TNN, ELN, MST1, SCUBE3, FCN2, NRG2, COL13A1, SERPINA5, COL4A5, IBSP, HTRA4, MMP13, ADAMTS3, TIMP3, FBLN2, CCL3L3, CCN1, MFAP2, WNT4, CCL24, TIMP1, WNT8A, SFTPD, GDF1, COL27A1, PCSK6, NTNG1, SPARCL1, ADAM28, MMP23B, ADAMTS1, C1QTNF5, COL14A1, A2M, LGI2, FREM1, CTSS, KITLG, CLEC2D, CTSK, CTSO, COL20A1, TLL2, BGLAP, EDIL3, DMBT1, ITLN2, ADAMTSL4, LGI4, SPOCK3, FAM20B, ADAM19, ZP3, SERPINA1, PDGFA, IL37, TNXB, RSPO3, CLEC18C, LGALS16, ADAMTSL5, S100A5, IL7, NTN3, FNDC1, OGFOD1, HYAL4, P4HA2, S100A3, PODN, PAPPA, S100A8, WNT5B, INHBE, S100Z, SLPI, COL9A1, ANGPTL5, SBSPON, WNT9A, LAMA2, IGFBP2, PLG, NELL2, COL8A2, LGALS9B, CST5, OGFOD3, IFNA17, MMP11, MMP9, LTBP2, THBS1, VWA3A, INHA, LOXL1, S100A1, BSPH1, IHH, ANGPTL3, S100A7A, PGF, CLEC3B, MFAP5, SEMA3F, COL19A1, PLXNA4, SNED1, SEMA4F, CCL22, NELL1, CSF2, LTA, IL17A, ISM1, SERPINE3, CFC1B, HYAL2, CRHBP, TINAG, EFEMP2, OPRPN, CXCL2, ELFN2, HPSE2, COL5A1, FREM3, ANXA6, CXCL12, BCAN, CBLN1, LGALS2, WNT1, HRNR, MEGF6, LRG1, PCSK5, FBN3, CPN2, PRG3, EGF, MFAP4, COL6A5, BMP7, TINAGL1, S100A11, CCL15, ADAMTS2, OTOG, CLCF1, TGFB2, SULF1, HYAL3, ANXA5, NGF, COL6A6, TGM2, CLEC12A, KCP, ADAM9, CCL2, CCL4, FGF9, IL17B, COL17A1, CTSW, SRPX2, COL8A1, IL16, CCL21, FBN2, CELA3A, ANOS1, MFAP3, VCAN, ITIH5, PAPLN, EGFL6, CELA3B, CST4, FGG, CTSA, MMP28, LOXL4, ZP1, S100A12, EMCN, IL36RN, PLAT, IFNA16, CCL23, OPTC, IFNW1, LGALS3, F7, CXCL10, CD109, INHBC, OVGP1, LTBP3, CD209, EMID1, INHBB, FGF14, CX3CL1, IGF2, SMOC2, TNFSF13, CLEC4M, MUC7, FGF21, SEMA4G, FST, IFNA2, NTN4, IL3, C1QTNF8, FGF7, LAMA4, PRG2, PI3, CCL18, COL23A1, IL12A, CCL3, MEGF10, CTSL, GAS6, ADAMTS12, SEMA6C, VWA7, LGALS13, ADAMTS7, SERPINA2, IFNG, CLEC12B, IGF1, MMP25, HTRA1, GPC3, MUC22, INHBA, CLEC19A, HAPLN2, IFNA8, S100A14, HPX, F9, LGALS4, ADAM18, SERPINE2, PRELP, ANXA8, CCL5, CCL11, IL12B, S100B, GPC6, ADAM15, SEMA6D, CCL7, CXCL1, MUC20, COL25A1, CCL27, TGM4, WFIKKN1, KERA, REG3G, FGF20, ANXA10, SERPINA12, TGM5, COL6A2, IL19, CELA2B, LTBP4, IFNA7, LGALS14, IFNA1, MATN1, CRNN, HGF, GH2, LGI3, LMAN1, MUC5AC, LAMA5, COL11A1, VTN, LOX, AGT, ITIH3, COL9A3, IL10, FCN1, CLC, BMP1, DPT, SERPINF1, WFIKKN2, IL13, CLEC5A, PRG4, NPNT, IGFBPL1, ADAM7, DHH, FGF23, HPSE, HSPG2, LIF, ANGPT2, TPO, NTF4, ADAM11, BMP15, IL17D, CPAMD8, CXCL8, CCL4L2, PARM1, LGALS9, XCL2, VWA5B1, EDA, TCHH, IL23A, CTSD, MEPE, C1QL2, REG1B, PLOD2, EGFLAM, CST7, ANGPT4, EYS, AEBP1, CDCP2, BMP6, IFNK, ELSPBP1, CRLF3, PRSS3, SPAM1, BRINP3, IL1RN, CTSC, HCFC2, CLEC20A, CCL17, FGFBP3, SEMA4C, FASLG, SERPING1, COLEC11, ITIH2, BMP3, NRG3, THBS3, CLEC1B, C1QC, ADAMTS10, GDF15, EGLN3, INTS14, SPON2, LGALS8, ADAM8, COL12A1, SDC4, BMP8A, ITIH4, MFGE8, IFNA5, LGALS7, TNFSF11, NRG1

Column: 12014_2019_9226_MOESM3_ESM.xls-Sheet1-Unnamed_2; 12014_2019_9226_MOESM3_ESM.xls-Sheet2-Gene_Name
Caption: were identified as matrisome proteins in normal and IPF lungs (as defined by [29, **3**)  Additional file 3. Identified matrisomal proteins in lung tissue from IPF
Genes (220): SERPINA1, HTRA1, TNFSF12-TNFSF13, ANXA8L1, VWF, PF4, COL5A1, F10, HAPLN2, S100A8, CTSB, C1QC, S100A16, NGLY1, COL3A1, FLG2, ANXA11, CRELD1, LRG1, MUC5AC, PPBP, LAMA4, ITLN1, AMBP, MMRN1, ELANE, COL6A1, CHADL, CCN5, BRINP2, PODN, THSD4, MMP2, BMP2, SERPINB3, FBLN1, THBS3, COL14A1, BGN, EMILIN2, MMP28, HSPG2, SLIT3, P4HA1, VTN, IGFBP3, F2, CXCL12, CTSF, NID2, S100A12, PLOD1, FMOD, COL18A1, CLC, PLXDC2, FGG, NPNT, CSPG4, COL6A2, CLEC3B, LUM, LAMC2, FCN1, COL1A2, SEMA3B, NID1, COL12A1, HPX, ABI3BP, COL6A6, LPA, S100P, SFTPB, LAMA5, PXDN, FBLN5, FBLN7, CTSG, COLEC12, MATN2, SBSPON, SFTPC, HMCN1, ADAMTSL5, SERPINA7, SFTPD, TINAGL1, ADAM9, AEBP1, PLOD3, COL4A1, ANXA4, LOXL2, CRELD2, DCN, LTBP2, TNXB, COL6A3, ANXA6, SERPINB6, GPC4, COL1A1, LGALS9, ITIH4, ITIH5, ADAM10, SDC1, SDC2, DMBT1, SERPINB9, SERPINA5, LGALS7, PRELP, DPT, THBS1, POSTN, ADAM15, GPC6, CSTA, EMILIN1, ITIH1, FBN1, COL4A2, F12, PLXND1, ITIH2, LTBP1, MFAP2, S100A6, CTSH, MFGE8, IL16, A2M, COL5A3, CPN2, SLPI, ITIH3, ANXA1, COL6A5, FGA, SERPING1, PCOLCE, S100A10, CTSA, TGFBI, MUC1, FCN3, LGALS4, SERPINH1, LAMB1, MFAP4, SPARC, FGL2, PRG3, HCFC1, C1QA, S100A14, LAMB2, SRPX2, AGRN, CRLF3, SERPIND1, FGF2, VWA1, S100A9, PLXNB2, SERPINC1, SERPINF2, SRPX, LGALS1, PLG, EFEMP1, SERPINB8, GDF10, IGFBP7, PRG2, PRG4, ASPN, SERPINB5, TGM4, LMAN1, LTBP4, FN1, S100A2, LAMB3, ECM1, PRSS1, SPARCL1, LAMA2, CD109, CTSC, LAMA3, MASP2, CTSS, CSTB, ANXA3, COL4A6, COL7A1, COL21A1, COL15A1, TNC, S100A13, PLAT, ADAM17, COL13A1, SFTPA1, C1QTNF2, S100A4, CD209, LAMC1, C1QB, ACAN, ANXA2, SPON1, MMRN2, TIMP3, KNG1, MST1, CLEC14A

Column: 12014_2019_9226_MOESM4_ESM.xls-有交集差异蛋白-Gene_Name
Caption: as matrisome proteins in normal and IPF lungs (as defined by [29, 30]), including 10**4**  Additional file 4. Differentially expressed matrisomal proteins in lung tissues
Genes (55): COL6A1, CD209, LAMC1, FGA, FGF2, COL6A5, COL6A6, COL6A2, LAMB2, DMBT1, NID1, VTN, ECM1, C1QA, SERPIND1, SERPINB3, AGRN, AMBP, LAMA5, S100A4, CLC, MUC5AC, CLEC14A, SERPINB5, COL4A1, PLG, COL15A1, FGG, S100A2, SERPINH1, LAMC2, COL6A3, COL12A1, SFTPC, S100A10, ANXA8L1, TIMP3, TGM4, GDF10, MMRN2, ASPN, LAMB3, TNC, PPBP, CTSA, CTSB, ITIH4, ANXA3, LAMA3, COL1A1, COL14A1, ITLN1, COLEC12, NGLY1, LGALS7
